Paper: PMC8796585
Source: Rummagene, which extracts columns of genes from supplementary tables. Genes are given as human symbols even where the study used another organism, and not in the table's order.

Column: 12935_2022_2460_MOESM3_ESM.xlsx-Supplementary_Table_S1-Unnamed_0
Caption: To explore the potential mechanism of miR-199b-**3**  Additional file 3: Table S1. The DEGs between CTx resistance and non-CTx resistance groups in the GSE140971 dataset
Genes (185): ABCB1, ABCB4, ADAM11, ADGRF1, ADGRG6, ADH6, AKAP19, AKR1B10, AKR1B15, ALKAL2, ANGPTL4, APOBEC3C, ARG2, ARL4C, ASB4, B3GALT2, BAIAP3, C11orf86, C6orf15, CASP1, CD8B, CDKN2B, CFHR4, CFI, CHI3L1, CLCA1, CLGN, CPS1, CRIM1, CST1, CST2, CST7, CTNNA2, CXCL3, CXCR4, DACT1, DEFA5, DEFA6, DHRS9, DKK1, DKK4, DLX3, DSCAML1, DSG3, DUSP5, DUSP6, DYRK3, EEF1A2, EFHD1, EGLN3, ENTPD3, ETV4, ETV5, FAM177B, FAM184A, FGD5, FGF3, FOS, FOXD1, GABRA2, GAD1, GBA3, GNAZ, GNB5, GULP1, HLA-DMB, HLA-DRA, HOXB3, HOXB5, HOXB6, HOXB9, HS3ST4, HS3ST6, HSD17B2, HSD3B1, HTR4, IGFBP1, IGFBP2, IL10RA, IL1B, IRAG2, IRX3, ISM1, ITLN1, IVL, IZUMO2, KCNG1, KCNJ12, KIF1A, KLHL13, KLK11, KLK8, KLRC3, KRT31, KRT5, KRT6A, KRT6C, LAIR2, LBP, LCP1, LEF1, LGR5, LPAR1, LYPD6B, MALRD1, MAOB, MAP2, MEP1B, MFSD2A, MT4, MUC15, MUCL1, MYBPC2, MYH13, MYH2, MYH7B, NAT16, NMU, NPR3, NRCAM, NRN1, OR51E1, OSBPL6, PARD6G, PARVG, PCMTD1, PCOLCE2, PCSK1, PDE4D, PDE9A, PDZRN3, PI3, PLCG2, PNMT, PPFIA4, PRRT4, PWWP3B, RAMP1, REG1A, REG3A, REG3G, RGS9, RIMS3, RNF128, RNF152, RRAGD, S100A8, S100A9, SAG, SBSN, SBSPON, SCIN, SCN4B, SERPINA1, SERPINA4, SGCE, SLC16A6, SLC26A3, SLC39A2, SLC4A3, SLC6A12, SLC6A20, SLC7A11, SOX14, SPANXN5, SPRR2A, SRPX, SSTR2, SSX4B, SULT4A1, TMEM132C, TMEM158, TMEM198, TMEM47, TNFRSF11B, TSPAN7, UNC5B, VENTX, VGF, VLDLR, WNT6, ZAP70, ZBTB46, ZG16, ZNF662

Column: 12935_2022_2460_MOESM4_ESM.xlsx-TargetScan7-Target_gene
Caption: performing differential expression analysis, between CTx resistance and non-CTx resistance groups, a total of 20**4**  Additional file 4: Table S2. The potential targets of miR-199b-3p predicted by Targetscan
Genes (471): ABCA1, ABHD4, ABL2, ACER2, ACOX1, ACVR1C, ACVR2A, ACVR2B, ADAM10, ADAMTS3, ADAMTSL3, ADARB1, ADD3, ADRB1, AEBP2, AK4, ALX4, ANKRD13C, ANKRD17, ANKRD44, ANKRD52, ANOS1, AP3B1, APLP2, AREL1, ARHGAP20, ARHGEF12, ARHGEF2, ARHGEF3, ARID4B, ARL15, ARMC8, ASB14, ASTN1, ATAD1, ATAD2B, ATF6, ATF7IP, ATP1B4, ATRX, ATXN7L1, B3GAT2, BAZ2A, BBX, BCAR3, BEND7, BRWD3, BTN3A2, C1orf21, C6orf62, C8orf44-SGK3, C9orf40, C9orf72, CA5B, CABLES1, CAD, CALD1, CALU, CAV2, CBLB, CBLL1, CC2D1B, CCDC144A, CCDC85C, CCDC88A, CD151, CD2AP, CD44, CDC42EP3, CDC42SE1, CDK17, CDK5R1, CDK7, CECR2, CELF1, CELF2, CELF5, CELSR2, CEP85L, CERS1, CFL2, CHAD, CHMP5, CHP1, CHRM3, CHSY3, CISD2, CITED2, CMIP, CNEP1R1, CNIH2, CNOT7, COL12A1, COL19A1, COL4A5, COPS2, CPEB4, CREBRF, CREBZF, CRIM1, CSNK1A1, CSRP2, CTNNA2, CXADR, CXCL11, CXXC5, CYB5R4, CYRIB, DAZAP1, DCBLD2, DCP2, DDHD1, DDI2, DDIT4, DDR2, DEPDC1B, DIO2, DLL4, DLX2, DNAAF9, DNMT3A, DPF3, DSTYK, DTNA, DUSP5, EBF1, EDEM3, EGR1, EHD3, ELAVL2, EMC1, EML4, ENOX2, EPAS1, EPG5, ERBB4, ESRP1, ETNK1, EXOC6B, F9, FAM133A, FAM180A, FAM199X, FAM53B, FAT3, FBXO28, FBXW11, FGF16, FGF2, FGF7, FGL2, FIGN, FLRT3, FN1, FOS, FOXP1, FOXQ1, FRMD4B, FRY, FUBP1, FUT9, FXR1, G3BP2, GAN, GCNT2, GFPT2, GGNBP2, GNA12, GNAS, GNPTAB, GOLGA4, GOLIM4, GPBP1L1, GREB1L, GREM1, GRK3, HACE1, HHIPL1, HIC2, HIPK3, HNMT, HOXA9, IFFO2, IGF1, IKZF4, IL13RA1, INO80D, IPPK, IQGAP2, IREB2, ITGA1, ITGA3, ITGA6, ITGA8, ITGB8, ITPK1, ITPKC, KATNBL1, KCMF1, KCTD16, KDM3A, KDM4B, KDM5A, KDM6A, KIAA0319L, KLF12, KLF13, KLF7, KLHL3, KMT2A, KPNA6, KTN1, LCOR, LEPROTL1, LIN28B, LIN54, LLGL2, LMAN2, LMO3, LONRF3, LOX, LPAR4, LRP2, LRRC1, LZTS3, MAGT1, MAP3K2, MAP3K4, MAP3K5, MAPK8, MAPRE1, MARS2, MBNL1, MCFD2, MDGA2, MECP2, MED12L, MEDAG, MEF2C, MEIS2, MFN1, MFSD6, MKRN1, MLLT6, MMAB, MMP16, MMP24, MOGS, MON2, MPP7, MSH6, MTOR, MVB12B, MYO10, MYO5B, NAA25, NACC1, NACC2, NAP1L1, NAV3, NCOA1, NDE1, NDUFB9, NECTIN3, NEDD4, NET1, NFIA, NID2, NLK, NOL7, NOVA1, NR6A1, NRDC, NRF1, NRIP1, NUFIP2, NUP155, NUTF2, OXSR1, PAK4, PALD1, PAQR3, PAWR, PCBP4, PCDH17, PCGF5, PDE4B, PDE7A, PDE7B, PDE8A, PDGFRA, PDS5A, PEX13, PGRMC2, PHF6, PHLPP2, PHPT1, PHYHIPL, PIGB, PIK3CB, PLAG1, PLCB1, PLCE1, PLEKHA3, PLEKHH1, PLPP3, PLXDC2, PNRC1, PON2, POU2F1, PPARGC1B, PPM1B, PPP1R9A, PPP2R2A, PPP2R5E, PPP4R2, PRDM16, PRKCE, PSD2, PTAR1, PTPN3, PTPRF, PTPRG, PTPRU, PTPRZ1, PURA, PURG, PXN, QKI, RABEP1, RABGAP1, RAP2A, RAPGEF4, RAPH1, RB1, RBM47, RCOR1, REPS2, RFX3, RFX7, RNF14, RNF216, RNGTT, RORA, RORB, RPAP3, RPS6KA6, RREB1, RUNDC1, RUNX1, SAMD12, SBNO1, SCAI, SCD, SCUBE3, SDC2, SEC16B, SECISBP2L, SEMA3A, SERPINE2, SESN3, SETD6, SGK3, SH3GLB1, SH3PXD2A, SIK2, SINHCAF, SLC20A2, SLC23A2, SLC24A2, SLC30A1, SLC33A1, SLC38A1, SLC39A10, SLC45A4, SLC49A4, SLC7A1, SLC7A11, SLITRK6, SMARCC2, SMOC1, SNN, SOCS7, SOWAHC, SOX5, SP1, SP6, SRR, ST6GAL2, ST8SIA4, STC2, STIM2, STIMATE, STK11, STRIP2, STX11, SUMO3, SUZ12, SYPL1, TAB2, TAB3, TACC1, TACC2, TANC1, TAOK1, TBC1D4, TEAD1, TFAM, TGIF2, THRA, THRB, TIA1, TLE2, TMED5, TMEM106B, TMEM170A, TMEM184C, TMEM200B, TMEM33, TMEM62, TMEM87A, TMSB4X, TNIK, TPPP, TRA2B, TRIM13, TRIM71, TSLIG2, TSPAN14, TSPAN3, TUBGCP3, TULP4, TWIST1, TXLNG, UBE2H, UBE2J1, UBE2R2, UBE2W, UCK2, UNKL, UPRT, USP37, USP6, USP9X, UXS1, VAMP3, VANGL1, VGLL4, VLDLR, WAPL, WDR47, WHAMM, WNK1, WNT9A, YAP1, YWHAE, YWHAG, YWHAZ, ZBTB10, ZBTB18, ZBTB20, ZBTB4, ZBTB43, ZEB1, ZHX1, ZHX2, ZKSCAN1, ZNF217, ZNF703, ZNF710, ZNF740
